Gene lists read by software from the paper's tables and supplementary files (Rummagene). Names were converted to human gene symbols, whatever the organism studied; row order is not kept.

Genes (5): ALCAM, ITGB1, NT5E, PTPRC, THY1
Column: pone.0116772.s002.pdf-0-CD
Caption: expressed the positive MSC markers CD90, CD73, CD29, CD166 and CD105 (all > 98%, **S2 Supporting Information**)  Flow cytometric analysis of cultured MSC for the expression of CD45, CD90, CD73, CD105, CD29, CD166.Exemplary percentages of marker carrying MSC from 2 donors are depicted.(PDF)  Click here for additional data file

Paper: PMC4285554
